Source: Rummagene, which extracts columns of genes from supplementary tables. Genes are given as human symbols even where the study used another organism, and not in the table's order.

Genes (121): ACOD1, ACP5, ADH7, AKR1C4, B2M, BABAM2, BAIAP2, BCL10, BOP1, BTNL8, CA7, CAMKK1, CASP3, CDC26, CDK1, CHEK1, CHRAC1, CIAO2A, CKLF, CREB3L2, CX3CL1, CXCL10, CXCL12, DHX36, DOCK8, DSG1, DSN1, DYNC1LI1, EGFR, ELK1, EPG5, EPHA4, EPHB2, ESR1, FCER1G, FPR2, GALNT4, GATA2, GBA1, GINS2, GRN, GSTM1, HLA-B, HLA-DMA, HLA-G, HSPA5, IL15RA, IL4I1, IL4R, IRF4, ISG15, KCTD2, KIF2C, KMO, LCMT1, LOXL1, LRP8, MAD2L1, MAD2L1BP, MAP3K5, MAPK8IP1, MAPRE2, MDK, MFSD2A, MRPS15, MTIF3, NECTIN1, NFAT5, NME1, NOTUM, NTRK2, NUMB, OXCT1, PAK1, PCDHB16, PDGFRA, PITRM1, PML, POLR1E, PRNP, PTPRE, PYCARD, RAB11A, RAB3A, RAB3B, RAET1E, RAP2B, RARG, RND2, ROM1, RPAP3, RPS13, RPS15, SDC4, SEMA3D, SEMA3G, SEMA6B, SEMA7A, SHOX2, SLF2, SPI1, SQSTM1, ST3GAL4, ST8SIA2, STXBP1, SYT3, TENM4, TEX14, TGFB1, TGM2, TH, THEMIS2, TLR6, TNFRSF14, TNFRSF19, TREM2, TRIB2, TWF1, WWP1, ZFP36L1, ZNF703
Column: NIHMS2045162-supplement-Supplementary_Table_2.xls-GO_MSC-KSvsMSC-KSHVKS_Long-Unnamed_69

Genes (115): ABCA1, ADORA1, AHI1, AIM2, APC, AQP11, ARRB1, AURKA, AXIN2, BAG6, BLNK, BST2, BTN3A1, BUB1B, CASP1, CASP3, CD83, CKLF, CLEC16A, CSGALNACT2, CUL3, CXCL12, CYP2C9, CYP2E1, DCTN2, EGR2, EMILIN1, EPHA4, EPHB2, FCN3, GABARAP, GCNT2, GPAM, GPX1, GRN, GRP, HCN1, HIF1A, HLA-C, HLA-DMA, HLA-F, IFI16, IFNE, IL27RA, IL4I1, IL6ST, IRF4, ISOC2, KAT6A, KIF22, KMO, KRT12, LACC1, LSM6, MAN2A1, MCM3, MRPL21, MRPS7, MVB12A, MYOD1, NDNF, NLRP9, NTRK2, OTP, PAK1, PARP9, PCDHA6, PDGFRA, PIK3R2, PLA2G2A, PLIN3, PLK1, PLS1, PLSCR1, PNP, PRKACA, PRKCQ, PRKG1, PTMS, RAB8B, RAC2, RACGAP1, RASA2, RIGI, RMI2, RND2, ROM1, RPA1, RPL35, RPL4, SAMHD1, SCNN1B, SEMA4B, SERINC5, SLFN13, SMARCA4, SPAG5, SPI1, SSH2, SYN1, SYN2, TAF9, TESPA1, TGFB1, TMEM229B, TMEM38B, TNIP3, TREM2, TRIM28, TSPAN32, UGDH, VEGFC, WDR62, ZFP36L1, ZMIZ1
Column: NIHMS2045162-supplement-Supplementary_Table_2.xls-GO_MSC-KSvsMSC-KSHVKS_Long-Unnamed_70

Genes (114): ACOD1, ADRM1, AGTR1, AKR1C4, APIP, APP, ASF1A, ATP2B4, B2M, B4GALT6, BAIAP2, BUB1, BUD23, C1RL, CAB39L, CALB2, CBR3, CCL20, CCT4, CD247, CD274, CD47, CDCA8, CHRNA9, CLCF1, CORO1B, CXCL10, CYFIP2, CYP19A1, DGKH, ESR1, FBXL19, FZD1, GCNT2, GDF11, GINS1, HCN1, HFE, HIF1A, HLA-DMA, HLA-F, HSPA8, ID1, IFI16, IL11, IL12A, IL15RA, IL1R1, IL6ST, IRF4, ISG15, ITPKA, KAZALD1, KCNJ11, KIF2C, LRRC8A, LTBP3, MAN2A1, MAPRE3, MEIOC, MLEC, MRPL20, MTAP, MYADM, MYBL2, MYD88, NHS, NMB, NMI, NRIP1, NTRK2, PCDHAC2, PCDHB6, PCDHGC3, PCSK5, PDE4B, PDGFRA, PDS5B, PLA2G2A, PLSCR1, POLA2, POLR1E, PPT1, PRICKLE1, PRKCQ, PRNP, PYCARD, RAB8B, RAC2, RB1, RPS14, SH3BP1, SHOX2, SIPA1, SLF2, SOCS3, SPRED3, ST3GAL4, STXBP1, TGM2, THEMIS2, TP53BP1, TREM2, TRPV2, TXK, TYRO3, VAV1, VEGFC, XRCC1, YARS2, YBX1, ZFAND1, ZMIZ1, ZMPSTE24
Column: NIHMS2045162-supplement-Supplementary_Table_2.xls-GO_MSC-KSvsMSC-KSHVKS_Long-Unnamed_71

Genes (105): ACAT1, ADCY1, ADORA1, ANAPC5, APP, ATRX, AURKA, BAG6, BCL10, BLNK, BTN3A3, CALB2, CARM1, CASP6, CC2D2A, CD44, CDH18, CHST2, CIC, CLN3, CYP19A1, CYP2E1, DDX60L, EDEM3, EMB, EPHB2, FBP1, FPR2, GATA2, GDF11, GINS3, HNRNPD, IFI16, IKZF3, IL15, JCHAIN, KIF11, KPNA5, LAMTOR5, LPAR1, LRP8, LRRK2, LY96, MAPKAPK3, MCM8, MDGA1, MDK, MED11, MGAT2, MKKS, MRPS35, MTHFD1, NBN, NCBP1, NDC80, NEURL1, NOP56, NOTCH1, OSBPL6, PCDHA11, PDGFD, PDGFRA, PDZRN3, PFN2, PLSCR1, PPP2R1A, PPT1, PRKCQ, PRKG1, PRNP, PSD, PYCARD, RAB1B, RAD51D, RARG, RCC1L, RIGI, RPS5, SAMHD1, SEH1L, SEMA3D, SEMA7A, SHOX2, SLC4A8, SMARCA4, SPDYE16, SPRED2, TAF9, TESPA1, TGFB1, TGFB3, TICAM2, TICRR, TLR6, TMBIM4, TMEM106A, TNFRSF14, TNFSF13B, TNKS, TREM2, TRIM46, USP13, VAV1, ZFP36L1, ZMIZ1
Column: NIHMS2045162-supplement-Supplementary_Table_2.xls-GO_MSC-KSvsMSC-KSHVKS_Long-Unnamed_72

Genes (112): ADGRB1, ALDH1A2, APOBEC3B, APP, ASF1A, ATP2B4, BANK1, BCL7C, BMERB1, BMP4, C1GALT1C1, CAMK2B, CASP3, CC2D2A, CCL20, CCND3, CD274, CD300A, CDC20, CDC26, CLCF1, CSF1, DOCK10, DPH5, EDEM2, EIF5A, EMP2, EPHB2, ERAP2, FAM162A, FASN, FBXO17, FPR2, GDF11, GHR, GPER1, GSTM2, GXYLT1, HK2, HPN, HPRT1, ICAM1, IFI6, IL11, IL17RA, IL27RA, IL4R, ITGA4, KAT2B, KIF2A, KLRB1, LOXL1, LPCAT1, LRP8, MCM8, MDK, MED10, MMP2, MRPL54, MRPS5, MYD88, NCAPH2, NCOR2, NGEF, NOTCH1, NOTCH3, NOVA2, OLFML2A, PCBP2, PCDHB13, PCNA, PDGFRA, PDK4, PELP1, PGF, PLSCR1, PMVK, PNP, PRKG1, PRNP, RAB3A, RAB7B, RAET1E, RBM47, RFFL, RIGI, RIMS2, RMDN1, RNF149, RUVBL1, S100A13, SEMA3D, SIGMAR1, SIRT6, SLC12A7, SLC35C1, SMARCA4, SOCS5, SPARCL1, SPRED3, STN1, TENM4, TICRR, TIMELESS, TNFSF13B, TREM2, TRIM21, TUBG1, UBE2S, USP28, VAV1, ZPR1
Column: NIHMS2045162-supplement-Supplementary_Table_2.xls-GO_MSC-KSvsMSC-KSHVKS_Long-Unnamed_73

Genes (109): A1CF, ACP5, ADTRP, ALDH1A2, APBA1, APLP1, ATR, ATRX, AZU1, BAIAP2, BMP4, C1RL, C8A, CAPZA3, CASP1, CC2D2A, CCND3, CD276, CD47, CIB1, CNTNAP2, CSF1, CYP1B1, CYP46A1, DDO, DLGAP5, EARS2, EIF3G, EIF5AL1, ELK3, EPHB2, EXO1, FCGR3A, FCRLB, FKBP1A, FPR2, GATA2, GATB, GBP7, GCLM, GCNT2, GJA1, GPAM, GPSM2, GSTM1, H2BC21, HFE, HLA-F, HSP90AA1, IL27RA, IL4R, IL6ST, ISLR2, ITGA4, ITPR3, KIF14, KIF5C, KNL1, LACC1, LPAR1, LRP8, LY96, MAVS, MDK, MED11, MFSD2A, NABP2, NCAPD3, NLRP5, NOL6, NOVA2, NT5E, NUDC, NUDT14, OSBPL6, PAK1, PCDHB2, PIK3CB, POLE2, PPARGC1A, PPIB, PPP2R1A, PSMC4, PSMD14, RECQL, RIMS2, SHFL, SHISA7, SMC1A, SNU13, SOAT1, SOX4, SPRED3, SPRY1, SPRY3, ST3GAL4, STXBP1, TBXAS1, TCF7, TFPI, TGFB1, TH, TLR6, TNFAIP3, TREX1, TRIB2, TRIM46, VAV1, VIM
Column: NIHMS2045162-supplement-Supplementary_Table_2.xls-GO_MSC-KSvsMSC-KSHVKS_Long-Unnamed_74

Genes (102): AKR1A1, ALOX12B, APBA1, APOBEC3C, AQP11, ARRB1, B2M, BCL10, BID, BTN3A3, CAB39L, CADPS2, CCNB2, CCT7, CD47, CD83, CHMP5, CLNK, CNTNAP1, CYP1B1, DDX11, DHX37, DLX1, DOK5, E2F1, EFNA2, EIF2AK4, ELK1, EML3, EPHA4, ESR1, EXOSC7, FBXO4, FCN3, FXN, GDF5, GPAM, GSTM2, HLA-B, HPN, HSP90AA1, HSPA4, ICAM1, IL12A, IL15RA, IL1R1, IL37, IL4I1, IL6ST, IRS2, ITPKA, LACC1, LCMT1, LMO3, LOXL1, LRRK2, LRWD1, MAD2L1, MAN2A1, MDK, MED10, MID1IP1, MKKS, MMP2, MRPL46, MTIF3, NKD1, NLGN1, NMI, NSFL1C, OGFOD1, PAK1, PARP9, PFKM, PGF, PNP, POGLUT2, PPP1R13L, PPT1, PRKCQ, PRNP, PSMD11, RPL24, RUNX2, SLC39A8, SMARCB1, SPATA18, SPRED2, SPRED3, STMN1, SYT4, TAF10, TAOK3, TFPT, THEMIS2, TIMP2, TLR6, TNFSF13B, TNIP3, TNKS, TREM2, UGDH
Column: NIHMS2045162-supplement-Supplementary_Table_2.xls-GO_MSC-KSvsMSC-KSHVKS_Long-Unnamed_75

Genes (100): ABI3BP, ACOD1, ADAM15, ADGRB1, AHI1, ARID1A, ATR, B2M, BCL10, BTN3A1, CADPS2, CASP6, CCDC92, CD274, CD79A, CLCF1, CNTFR, CXCL12, CYP1B1, CYP46A1, DNAJC10, DOCK4, DTNBP1, EPHB2, ESR1, FBP1, FERMT1, FPR2, GALNT5, GPSM2, GRWD1, GTPBP10, H2BC21, HELLS, HFE, HIF1A, HSPA1B, HSPA8, HYAL2, IGF1, IL12A, IL4I1, IL6ST, ITPKA, KNSTRN, LACC1, LAPTM4B, LCMT1, LRRK2, MAN2A1, MAN2B1, MCM3, MFSD2A, MRPL10, MRPS7, MYD88, NAA50, NCS1, NDNF, NEDD4L, NEK6, OPN5, PCDHA9, PCDHB13, PES1, PIK3CB, PIK3R1, PLA2G1B, PLA2G2A, PNP, PRNP, PROCR, PYCARD, RAD51, RAPGEF5, RIGI, RPL7, SAMM50, SDC4, SMARCA2, SOCS3, SPDYE16, SPRED2, SPRY2, ST3GAL4, SULT1B1, TAP2, TENM1, TFRC, TNFRSF14, TNFRSF19, TPX2, TRIM46, TSHZ3, TSPAN32, UGDH, WAS, WNT10A, ZFP36L1, ZMIZ1
Column: NIHMS2045162-supplement-Supplementary_Table_2.xls-GO_MSC-KSvsMSC-KSHVKS_Long-Unnamed_76

Genes (100): ACOD1, ACOT7, ADGRG1, AKR1A1, ALDH1A2, ANAPC11, APP, ARID1A, AURKAIP1, AZU1, B4GALT3, CASK, CCND3, CD276, CDCA8, CENPE, CLNK, CMTM7, COX18, CSF1R, CXCL12, DTNBP1, EFNA2, EGFLAM, EIF3M, EPS8, FCER1G, GATA2, GPAM, GPER1, GRWD1, HLA-DMA, IGFBP1, IRAK2, LGR4, LRFN3, LRP1, LY96, MAP10, MDK, MED14, MND1, MRPL20, MRPL51, MTREX, MYD88, NBN, NECTIN1, NEK6, NTRK2, OPN5, OTP, PAK1, PARP9, PCDHGC3, PIP5K1C, PLEK, PLEKHG4, PLSCR1, POU2F2, PRKCQ, PRNP, RAB3A, RAC2, RAD51, RARG, RASA1, RBM47, RCN3, RIPOR1, RPA2, RRP12, SCNN1B, SEMA7A, SH2B2, SHOX2, SLC11A2, SLC52A2, SMARCA4, SMARCAL1, SOD2, SOX4, SPRED2, SPRY3, ST8SIA2, STAG1, TAF10, TESPA1, TGFB1, TGFBR3, TH, TLR6, TNFRSF14, TREM2, TSHZ3, UBE2S, USP27X, VAV1, VWF, XYLT2
Column: NIHMS2045162-supplement-Supplementary_Table_2.xls-GO_MSC-KSvsMSC-KSHVKS_Long-Unnamed_77

Genes (102): ACMSD, ADCY1, ADD3, AGTR1, ALDH1A2, AMN1, APOBEC3B, ARID1A, ATP2A2, AZU1, BAG6, BCL10, BMP4, CASK, CD8A, CHEK2, CLCF1, CNTF, COMMD1, CSF1, DKC1, DLX1, DOCK4, EDA2R, EPHB2, FCER1G, GNL3L, HLA-F, HSP90AA1, ICAM1, IFNE, IGF1, IGFBP5, IL4R, IRF4, KIAA0319, LAMB1, LAMP2, LRP8, MAPK8IP1, MAVS, MDK, MED16, MIPEP, MRPS21, MTHFD1, MYADM, NEURL1, NLGN2, NLRP14, NPAS2, OPN5, PAK1, PAX5, PDGFRA, PDK3, PGLYRP2, PLA2G1B, PLK1, POLB, PRMT6, PRNP, PRPF19, PTGES3, PTPRN, PUM2, RAB11A, RAB1B, RAB39B, RAB3A, RAB7A, RAD51, RAD51AP1, RAG1, RAN, RCC1L, RCN1, RPGRIP1, RPL27, RRM1, SEMA7A, SH3BGRL, SH3KBP1, SIX4, SLFN11, SMARCA4, SOCS3, SPAG5, SPRY3, ST3GAL4, STXBP1, TBL3, TFRC, THEMIS2, TIMELESS, TLL2, TNFRSF21, TREM2, TRIOBP, VAV1, ZNF296, ZNF703
Column: NIHMS2045162-supplement-Supplementary_Table_2.xls-GO_MSC-KSvsMSC-KSHVKS_Long-Unnamed_78

Genes (95): ACOT7, ADORA1, ALAS1, ALDH1A2, ANAPC15, APP, ARID1B, ASPM, AZU1, B4GAT1, BCCIP, BMP4, BOLA2B, BRSK2, C8A, CASK, CCT3, CD177, CD274, CD47, CIB1, CLNK, CTSA, CXCL10, DCTN2, DHX9, DOCK4, DOK1, EGFR, EPHB2, ESF1, FCN3, FPR2, FURIN, GATA2, GBP7, GRWD1, HASPIN, HAUS1, HIF1A, HNRNPU, IKZF3, IL15, IL1R1, IL4R, IRAK3, ITGA5, KCNK4, KIF2A, LACC1, LMO3, LRP8, LRRK2, MACROH2A2, MAP1B, MAPK8IP1, MDK, MFSD2A, MRPS5, MTHFD2L, NLRP9, NOTCH1, NOTCH3, NQO1, NTN1, NUMB, NUP214, OPRL1, P2RY12, PAX5, PDGFRA, PLPPR4, PRKDC, PRKG1, PRNP, PTPN23, PYCARD, RAB7A, RAD50, RECQL, RIMS2, RPGRIP1, SDC4, SEMA7A, SHLD1, SMARCA4, SOCS4, TGFB1, TLR6, TNFSF13B, TPX2, TREM2, TRMT10C, UBB, VEGFC
Column: NIHMS2045162-supplement-Supplementary_Table_2.xls-GO_MSC-KSvsMSC-KSHVKS_Long-Unnamed_79

Genes (95): ACAT1, ACMSD, ACOD1, ARHGAP17, ARID1A, ATAD5, ATP1A1, AURKB, BCL10, BMP4, BOD1, BTN3A3, BUB3, C2, CASP3, CC2D2A, CD200R1L, CD276, CD300A, CDCA8, CHST2, CLPB, CXCL12, DAP3, DDX11, DRG1, E2F1, EARS2, GBA1, GPAM, HIF1A, HLA-E, HNRNPU, HORMAD2, HRH1, HSPA5, ICAM5, IFI16, IL12A, IL31RA, IL4I1, IL4R, IMP3, IPO4, IRF4, ISG15, ITGA4, KIAA0319, MAD2L1BP, MAP1A, MCM2, MED1, MED14, MFSD2A, MID1IP1, MYD88, NAV3, NDNF, NOTCH1, NOVA2, NUBP1, OTP, PAK1, PHB1, PKM, PLA2G2A, PLPPR4, PNP, PRNP, PSMA2, PSMD1, PTPRT, RPA2, RPGRIP1, RXFP1, SCN1B, SDC4, SEMA6B, SKA3, SNX9, SOCS5, SPHK1, SPI1, SQSTM1, SRPK1, ST8SIA2, TESPA1, TH, TNFRSF21, TREM2, TSPAN32, VAV1, VCP, XRN2, ZNF175
Column: NIHMS2045162-supplement-Supplementary_Table_2.xls-GO_MSC-KSvsMSC-KSHVKS_Long-Unnamed_80

Genes (90): AHCYL2, ANKRD9, APC, ARHGAP24, BAG2, BRCA2, BUB1, CASP1, CBLN2, CCNE1, CCT6A, CD177, CD300A, CD83, CDC27, CHMP3, CHMP5, CLPB, CNTNAP1, CTSB, CYFIP2, DTNBP1, EPHB2, ERCC1, FCER1G, FCN3, FURIN, GABARAP, GAMT, GBA1, GDF15, GRN, HIF1A, HOXA5, HPRT1, HS3ST3B1, HSPH1, IFITM1, IFNL4, IL31RA, IL4I1, IL6ST, IRF4, LGR4, MACROH2A1, MAP1A, MAP3K5, MED16, MFSD2A, MRPL46, MTHFD2L, MTRF1L, MYD88, NHS, NLGN2, NMB, NTRK2, NUSAP1, P2RY12, PAK1, PARP1, PDE12, PGLYRP2, PIK3R2, PLA2G2A, PLK1, PSMD13, RAD50, RAET1E, RPL19, RPL5, RPUSD1, RTKN, SAMHD1, SDC4, SIGMAR1, SMARCAL1, SPHK1, ST8SIA2, STMN1, TACR1, TGFB1, TLR6, TREM2, TSPAN32, TSPAN6, TTL, WNT10B, ZDHHC9, ZFP36L1
Column: NIHMS2045162-supplement-Supplementary_Table_2.xls-GO_MSC-KSvsMSC-KSHVKS_Long-Unnamed_81

Genes (86): AADAT, APLP1, APOBEC3G, ARID1B, B2M, BAG1, BCL10, CASP1, CASP2, CD274, CD300A, CD44, CHEK1, CLPB, CUL4A, DAPK2, DNMBP, DONSON, EEF2K, EPHB2, ERLEC1, FANCD2, FANCM, FKBP6, FPR1, GALR2, H2AX, HIF1A, HLA-C, HOXB2, IL12A, IL15, IL17RA, IL27RA, IL4R, LGALS1, LGR6, LRRK2, MACROH2A2, MAN2A1, MAP1B, METTL3, MID1IP1, MOV10, MRPL10, MRPL58, MRPS22, NDRG3, NFAT5, NLE1, NLGN2, NMI, NSFL1C, NSMCE1, NTRK2, P2RY12, PBRM1, PCBP2, PCDHB2, PLP1, PPT1, PRKACA, PRKCQ, PRMT6, PRNP, PSMB10, RIGI, RILP, S1PR2, SEMA7A, SHTN1, SLC25A22, SMARCA4, SOCS3, SOX4, TAF4, TEX14, TGFB1, TNKS, TOMM40, TRIM46, TSPAN32, TSPAN6, WDR43, WDR62, ZMIZ1
Column: NIHMS2045162-supplement-Supplementary_Table_2.xls-GO_MSC-KSvsMSC-KSHVKS_Long-Unnamed_82

Genes (87): ADD2, AZU1, B2M, BMP4, BMS1, CARD16, CASP3, CD274, CD276, CD83, CMTM6, CPLX1, CTDSPL, CYP19A1, DHX36, DUSP3, ECRG4, EPHB2, GAMT, GDF5, GHR, GM2A, GPAM, GRIK5, HIF1A, HLA-E, HPN, HSPD1, IL12A, IL15, IRAK3, KIF22, LACC1, LBX2, LPCAT1, LRRK2, LY96, MAD1L1, MAN2A1, MED1, MLEC, MRPL11, MRPL51, NET1, NGEF, NHS, NMI, NUP62, PAK1, PCBP1, PIK3R1, PIK3R2, PLA2G10, PLA2G2A, PLEKHG4, PLS1, PML, POLR3G, PPP2R1A, PRKDC, PRNP, PROX1, PSMB5, RAD51B, RAET1E, RALB, RARB, RMDN1, RND2, RNF212, RPS3, RPS9, RRM2B, SCN1B, SIX4, SNX9, SOCS3, STXBP1, SUPT16H, TAF13, TESPA1, TNFRSF14, TNFRSF21, TNFSF13B, UGT2B7, VAV1, ZFP91
Column: NIHMS2045162-supplement-Supplementary_Table_2.xls-GO_MSC-KSvsMSC-KSHVKS_Long-Unnamed_83

Genes (86): ACOD1, AKR1A1, APOBEC3F, ARRB2, BMP4, BRCA1, CASP1, CASP3, CASP6, CD300A, CD44, CDC27, CLCF1, CPLX1, CYP26C1, DECR2, DSN1, EGR2, EML3, ENG, FCER1G, FCN3, FPR2, GATA2, H4C14, HFE, IFI16, IL12A, IL15, IL4R, ITGA4, LPAR1, LRIG1, LSG1, LTBR, MAP1B, MEIOC, MRPS21, MRPS9, MYBL2, NDNF, NECTIN1, NEURL1, NHS, NID2, NLGN2, NOTCH1, NXT1, P2RY4, PAK1, PARPBP, PCBP2, PDGFRA, PGLYRP2, PIK3CB, PIK3R2, PLP1, POLD1, POLR3A, POLR3G, PPP1CA, PWP1, RAB13, RAB3A, RAP2C, RARB, RPS8, RTN4RL2, SDC4, SELPLG, SLC9A1, SLF2, SLFN13, SMARCA4, SUPT16H, SUPT6H, TESPA1, TFRC, TMEM108, TNFRSF14, TNFRSF21, TP63, TREM2, VCP, WASHC2C, ZBTB20
Column: NIHMS2045162-supplement-Supplementary_Table_2.xls-GO_MSC-KSvsMSC-KSHVKS_Long-Unnamed_84

Genes (86): ALDH1A2, ANAPC15, AZU1, B2M, CA9, CABIN1, CAMK2B, CAMKK1, CCL20, CCND3, CCT2, CD47, CHST12, CLCF1, CLPB, CNTNAP1, CSF2RA, DHRS13, DOK2, DRP2, EGR2, EPG5, FPR2, GPAM, GSPT1, HSP90AB1, IFI16, IKZF3, IL11, IL15, IL4I1, KIAA0319, KIF20B, LPCAT1, LY96, MAN2B1, MAP3K5, MDK, MRPL22, MRPL44, MSH2, NGEF, NLGN1, NMI, NOC4L, NPM1, NUDC, NUDT8, NUMB, NUP35, P2RY4, PARD3, PARP1, PBRM1, PLA2G10, PLD1, PPT1, PRKG1, PSMB7, PSMD14, RACGAP1, RBM47, RIGI, RMI2, RPL23A, S1PR2, SDC4, SEMA6B, SMARCA4, SMARCC1, SNX9, SPI1, ST3GAL4, ST8SIA2, TAP1, TFRC, TNFRSF14, TNFRSF21, TRAF3IP2, TREM2, TRMT10C, TRPV2, VIM, WNT10B, WWP1, ZPR1
Column: NIHMS2045162-supplement-Supplementary_Table_2.xls-GO_MSC-KSvsMSC-KSHVKS_Long-Unnamed_85

Genes (81): ADORA1, AGTR1, AKAP5, AKIRIN2, APOBEC3G, APPL1, ARHGAP24, BCL10, BICD1, CD177, CD274, CD44, CD47, CD8A, CLSTN2, COMMD1, CSF1R, CYP1B1, DAP3, DDX60L, DECR2, DLX1, ENDOG, EPHB2, GATA2, GCLM, HSP90AA1, HSPA1B, IL15, IRAK3, IRF4, ITGA3, ITGA4, KIF11, KNSTRN, LPAR1, LPCAT1, LRRK2, LY96, MACROH2A1, MANBA, MAP3K5, MFHAS1, MGST3, MRPS11, MYADM, MYD88, MYOC, NDNF, NEURL1, NLGN2, NMB, NTRK2, PAK1, PDGFRA, PDS5B, PIK3R2, PRICKLE1, RARB, RPL37A, RPL6, RRP9, RUNX2, RUVBL2, S1PR2, SEMA7A, SIRT6, SLF2, SLITRK4, SPI1, SPRY3, SSRP1, TAF4, TAP2, TCF7, TERF2, TESPA1, TSPAN32, TSPAN6, VAV1, XRCC1
Column: NIHMS2045162-supplement-Supplementary_Table_2.xls-GO_MSC-KSvsMSC-KSHVKS_Long-Unnamed_86

Genes (76): ACP5, AKAP5, AMACR, ARHGDIA, ARRB2, ATRX, B2M, BAG6, BCL10, CASP4, CCDC88A, CD300A, CD8A, CHST12, CLNK, CSF1, CYFIP2, DNLZ, FAP, FASN, FPR2, FXN, HEXB, HLA-E, HSP90AA1, HUWE1, HYAL2, IFI6, IL12A, IL27RA, IL6ST, IRF4, IRS2, ISLR2, LRFN3, LRP8, LRRK2, LTBR, MAN2A1, MAP10, MAP1B, MFHAS1, MKKS, MRPL33, MTRF1L, MVB12A, MYADM, MYPN, NOP58, NTRK2, PNPLA3, PSMB2, PSMD1, RAC2, RAD51, RARB, RCL1, RND2, RNF212B, RPS11, RUVBL1, SEH1L, SEMA3D, SIPA1, SIRT6, SIX4, SLC35C1, TAF13, TFPI, TGFB1, TRAF3IP2, TWF2, UBB, VEGFB, VIM, WDR62
Column: NIHMS2045162-supplement-Supplementary_Table_2.xls-GO_MSC-KSvsMSC-KSHVKS_Long-Unnamed_87

Genes (77): ACOT7, APP, ARHGAP24, ARRB1, ATR, BAIAP2, BCL7C, CACNG8, CASP1, CBL, CD274, CD300A, CDC20, CDC26, CDC37, CLCF1, CSF1, CYLD, DLX1, DTNBP1, EPHB2, FAM111A, FCN3, FPR1, GBX2, GLUD2, GPER1, HPN, ICAM5, IL12A, IL15RA, IL17RA, IL6ST, IRAK3, IRF4, KAT2B, KCTD2, KIF13B, KIF2A, LCMT1, LGR6, MGST3, MRPL16, MRPS22, MYADM, NABP2, NIBAN2, NLGN2, NOP53, NTRK2, PAG1, PARP9, PHF23, POLR3G, POP7, PTPN23, RAB13, RPL35A, S100A13, SCARB2, SEMA6B, SLC9A1, SOAT1, SOX4, SPI1, SSRP1, SUPT16H, SWAP70, TNFRSF14, TNFRSF21, TRAPPC12, TRIM14, TRPV2, VAV1, VIM, WIPI1, ZMIZ1
Column: NIHMS2045162-supplement-Supplementary_Table_2.xls-GO_MSC-KSvsMSC-KSHVKS_Long-Unnamed_88

Genes (73): AMACR, ASCL2, B2M, BCCIP, CABIN1, CACNG8, CASP3, CC2D2A, CD276, CD44, CD83, CDCA8, CLNK, CREBL2, DGAT2, DLX1, DUSP3, EDA2R, EDEM1, EPG5, FPR2, FZD1, GABARAP, HK1, HSPA8, HSPH1, IL6ST, KNL1, LGR4, MAN2A1, MED18, MFHAS1, MRPL11, MRPL49, MYO5A, NMI, NTRK2, PALB2, PCSK5, PLK1, PLPPR4, PRXL2B, PTPN23, PWP2, RAN, RCN1, RHOG, RIGI, RPLP1, RPS28, RUNX2, SCN1B, SDC4, SEMA3D, SLC35F6, SMARCA4, SMC1A, SOX4, SPARCL1, SPATA13, SPHK1, STXBP1, SYNJ1, TACC1, TFPI, TGFB1, TNFRSF21, TOP1MT, TPK1, TREM2, TRIM2, TSPAN32, ZFP91
Column: NIHMS2045162-supplement-Supplementary_Table_2.xls-GO_MSC-KSvsMSC-KSHVKS_Long-Unnamed_89

Genes (71): ADRM1, APOBEC3C, APP, B2M, BAIAP2, BANK1, BCL10, BUB3, CASP1, CASP3, CCNB2, CD47, CHMP5, CPLX1, CXCL10, DLX1, DTNBP1, DUSP3, EXO1, FANCM, GLUD2, GPR4, HECW2, HNRNPU, HSPBP1, IFI16, IL17RA, IL4I1, IL4R, IL6ST, IPO13, IRF4, KIAA0319, KIF13B, LAMTOR5, LY96, LYAR, MAN2A1, MAP1B, MRPS27, MRPS9, MTHFD2L, MYOC, NEURL1, NFAT5, NOTCH1, NTRK2, PAK1, PAX5, PHIP, PIK3CB, PLS1, PML, PPP4C, RPL14, RPS6, S100A6, SEC16A, SH3KBP1, SLC25A6, SMARCC1, SPI1, STARD13, STXBP1, TAF3, TESPA1, TGFB1, TLX2, TRIOBP, UGDH, ZMIZ1
Column: NIHMS2045162-supplement-Supplementary_Table_2.xls-GO_MSC-KSvsMSC-KSHVKS_Long-Unnamed_90

Genes (67): ADGRB1, ADH1C, ASPH, B2M, BCL10, BOD1, CAMKK1, CASP3, CCDC92, CD177, CDK4, CENPS, CHMP3, CKLF, CMTM7, CNTNAP1, DENND1A, DTNBP1, E2F1, EDEM3, FBXO4, FURIN, GALNT5, GDF15, GINS2, GPX1, HSCB, HSP90AA1, HSP90AB1, HUWE1, IFI16, IRAK3, IRF4, LGR4, MACROH2A1, MAD1L1, MAP1B, MAPRE2, MFHAS1, MRPL44, MRPS30, NAA50, NECTIN1, NKX3-2, NLGN1, NLRP5, NMI, NTRK2, POU2F2, PRXL2B, RCN1, RPS20, SCPEP1, SYNPO, TGFB1, TH, TNFSF13B, TOMM5, TPX2, TREM2, TRIM21, TSPAN32, UBB, VWF, WDR12, WDR46, ZMIZ1
Column: NIHMS2045162-supplement-Supplementary_Table_2.xls-GO_MSC-KSvsMSC-KSHVKS_Long-Unnamed_91

Genes (65): ANAPC7, ARID1A, ATRX, AZU1, BAIAP2, C2, CAPZB, CASP3, CCT4, CD300A, CD47, CD83, CD8A, CLCF1, CNBP, CXCL10, CYLD, FBXO17, FERMT1, GPAM, GPR4, GPX1, HAUS8, HIF1A, HLA-C, HOXB2, HSP90AA1, IFI16, KIAA0319, LRRK2, MDGA1, MRPL35, MRPS11, MVP, NEK2, NLGN1, NMI, NOTCH1, NOTCH2, NSUN3, NUDT7, NUP62, PCDHB2, PDGFRA, PPIB, PPT1, PRKCQ, RAC2, RAD51, RCN1, RND2, RPS19, SEMA3D, SEMA7A, SIRT6, SQSTM1, STAG1, TAF9, TCF7, TFRC, TGFB1, TNKS, TPX2, TUBB8, XYLT2
Column: NIHMS2045162-supplement-Supplementary_Table_2.xls-GO_MSC-KSvsMSC-KSHVKS_Long-Unnamed_92

Genes (59): ANAPC15, ANLN, BCL10, BOP1, BUB1, CCL20, CD276, CD44, CDC20B, CENPN, CHRAC1, CLPB, CSF1R, DOK1, EGFLAM, EGR2, FAR2, FPR2, FURIN, FZD1, GABARAP, HIF1A, HM13, IFI16, IGFBP1, IL12A, IL15, IL4I1, IRF4, ISG15, KPNB1, MAP1A, MAP1B, MRPL18, MRPL33, MYPN, NET1, NOTCH1, PAX5, PCGF2, PMEPA1, PRMT1, RAB11A, RACK1, RAET1E, RALA, RPS25, RRP15, SIX4, SLC16A2, SLITRK4, SQSTM1, SSRP1, TEX14, TH, TNFSF13B, TRPV4, WIZ, XRCC6
Column: NIHMS2045162-supplement-Supplementary_Table_2.xls-GO_MSC-KSvsMSC-KSHVKS_Long-Unnamed_93

Genes (60): ADAM19, ADH1B, ARID1B, B2M, BCL10, CASP1, CCT3, CCT7, CDC20, CENPE, CHST7, CSF1, DCTN2, DNAJA1, DSCC1, EDEM2, EGR2, EPHB2, FASTKD2, FERMT1, FLII, FPR1, FPR2, GNL3L, HEXB, HLA-E, HOXA1, IGFBP5, IL12A, IL1R1, IRAK3, KIF13B, KIF22, LRBA, MAP1B, MAPK8IP1, MED18, MPV17L2, MTERF3, NLGN1, NMI, NOTCH1, PARP9, PLA2G2A, PRKCQ, PSMC4, PSMD12, RAP2B, RNASEH1, RPS15A, SAMHD1, SEMA6B, SLF2, SYNGAP1, TH, TMEM106A, TRPV2, TSPAN6, TSR2, VAV1
Column: NIHMS2045162-supplement-Supplementary_Table_2.xls-GO_MSC-KSvsMSC-KSHVKS_Long-Unnamed_94

Genes (58): ABCA1, ACKR2, AGTR1, ALDH1A2, B4GALT1, BCL3, BGN, BRCA1, C2, CASP4, CD276, CDC20, CDCA8, DNM1, EIF2AK4, EIF3C, ENG, HLA-E, HTT, IL27RA, IL4I1, IL6ST, IRAK3, IRF4, KANK2, KAT2B, KIF18A, LSM6, MAP3K5, MDGA1, MFHAS1, MKKS, MYBL2, NEURL1, NIBAN2, NLGN1, NMI, NOL11, NTRK2, PAG1, PAK2, PFDN5, PGLYRP2, POLE, PRORP, PSMD11, RACGAP1, RFC2, RTN4RL2, TACO1, TAF3, TESPA1, TH, TMEM106A, TP53BP1, UBXN8, VAV1, ZDHHC15
Column: NIHMS2045162-supplement-Supplementary_Table_2.xls-GO_MSC-KSvsMSC-KSHVKS_Long-Unnamed_95

Genes (51): AGTR1, AP3D1, ATG3, BAIAP2, BUD23, C1RL, CASP1, CASP6, CCL20, CD276, CHST12, CKAP2, CLNK, CSF1, CYP1B1, DNAJC10, DNM1, EXOSC1, FANCM, GPER1, HPRT1, HSPH1, IKZF3, IL6ST, KIAA0319, KLHL22, MAD2L1, MGAT4B, MRPL16, NEURL1, NLRP2, PARK7, PARM1, PIM2, PLA2G2A, PLPPR4, POGLUT3, POLR3G, PPP5C, PRICKLE1, RAD50, RARB, RPL15, SEMA6B, SLITRK4, SMARCC1, SRPK1, TGFB1, TIAM1, TRIM13, WIZ
Column: NIHMS2045162-supplement-Supplementary_Table_2.xls-GO_MSC-KSvsMSC-KSHVKS_Long-Unnamed_96

Genes (52): APOBEC3B, APP, ATP2B4, BANK1, BAZ1B, CD300A, CDK2AP1, CSF1, DOK2, DVL1, EDEM2, EIF3CL, EIF4A3, EPG5, FBXO4, GLB1, HNRNPU, HS2ST1, IFI16, IL11, IL4I1, IL4R, IL6ST, IRF4, KIF11, MACROH2A1, MALSU1, MC4R, MFHAS1, MRPL49, NAB2, NBN, NEURL1, NFAT5, NMI, PARP9, PBRM1, PLIN2, POU2F3, PRKCQ, PSD, RALA, RND2, S100A6, SPAG5, TGFB1, TTC39C, TTL, UBE2S, UBXN2B, VPS41, ZDHHC15
Column: NIHMS2045162-supplement-Supplementary_Table_2.xls-GO_MSC-KSvsMSC-KSHVKS_Long-Unnamed_97

Genes (53): ADD2, ADGRB1, AIDA, AMN1, APP, ASPM, CASP6, CD44, CENPS, CHPF2, CHST7, CYLD, EIF3H, ERAP1, FZD1, GBP7, GINS2, GINS4, GPAM, HEATR1, HOXB4, HSPA8, IFI16, IL11, IL4I1, LGR4, LRFN3, MAD1L1, MAPRE1, MKKS, MRPS27, NECTIN1, NOC2L, NOTCH1, OTC, PIK3R2, PLA2G2A, PLK1, PRKCQ, RAET1E, RAP1A, RBM47, RPA1, SCPEP1, SEH1L, STXBP1, TAF9, TGFB1, TNKS, VAV1, VPS53, WAS, WASF3
Column: NIHMS2045162-supplement-Supplementary_Table_2.xls-GO_MSC-KSvsMSC-KSHVKS_Long-Unnamed_98

Genes (50): ABI2, ADGRB1, ANAPC7, APP, AQP11, ATM, BAIAP2, BANK1, CCDC92, CD47, CD8A, CDC20, CDC26, CLCF1, CLPB, CYP1B1, DDX1, EGR2, EPN1, GET4, GRWD1, HORMAD2, HSP90AA1, IL4R, IL6ST, KIF2A, KRI1, MAP1B, MCOLN1, MRPS30, NOP56, OGDH, PGLYRP2, PRKCQ, PSMA7, RAMP3, RDH5, RMDN1, RPL32, SAPCD2, SLC52A2, SOCS4, SPI1, SPRY2, SRGAP3, TMSB15B, TNFSF13B, UFM1, VAV1, WASF3
Column: NIHMS2045162-supplement-Supplementary_Table_2.xls-GO_MSC-KSvsMSC-KSHVKS_Long-Unnamed_99

Genes (47): APOA1, BAIAP2, BCL10, CASP1, CENPH, CLNK, DNAAF4, DOK1, E2F1, ECT2, EHMT2, EML3, EPS8, FBXO5, FERMT1, FURIN, FZD1, GNL3L, HOXA5, IKBKB, KPNA3, LIX1L, MAK16, MAP1A, MAVS, MFHAS1, MGAT4B, MRPL35, NFU1, NSMCE1, P2RY12, PIN1, RAET1E, RPL9, SLF2, SLITRK4, SORCS3, TNFRSF14, TRPV2, TSPAN6, UFD1, VAV1, VIM, WAS, WNT10A, YWHAQ, ZMIZ1
Column: NIHMS2045162-supplement-Supplementary_Table_2.xls-GO_MSC-KSvsMSC-KSHVKS_Long-Unnamed_100

Genes (48): ANAPC15, ANOS1, ARFGEF3, ATRX, BUB1, CCBE1, CCT2, CDC20, CIMAP3, CLNK, COPS9, CYLD, DYRK3, FTSJ3, GPSM2, HFE, HIF1A, IL15, IL1R1, IL4R, IRAK3, ITGA5, KAT2B, LGR4, MRPL18, NEURL1, NMI, NOX4, ORAI1, PARK7, PSMA2, RABL3, RAD51D, RPA1, RPS29, RXYLT1, SEMA3D, SLC9A1, SMARCA5, SMC1A, SORCS3, SUCLG2, TNFRSF21, TNFSF13B, TOMM22, TSPO, VAV1, ZNF703
Column: NIHMS2045162-supplement-Supplementary_Table_2.xls-GO_MSC-KSvsMSC-KSHVKS_Long-Unnamed_101

Genes (44): ADORA1, ALDH1A2, APP, ARHGDIB, CASP6, CCL21, CCNH, CD47, CHMP5, DNAAF19, DPYSL3, DVL1, GNPTAB, GPAM, HCFC1, HSD17B4, HSPA1B, IFNL4, IGF1, IL12A, IL4R, KIF13B, MPV17L2, NEURL1, ORAI1, POLA2, POLR3G, PRAP1, PSMD13, RAN, RHOF, RPL13, RPL7, RUVBL1, RUVBL2, SEMA3D, SEMA6B, SMARCA4, STARD13, SWAP70, TCF7, TWIST2, UBASH3B, WASHC5
Column: NIHMS2045162-supplement-Supplementary_Table_2.xls-GO_MSC-KSvsMSC-KSHVKS_Long-Unnamed_102

Genes (45): ADGRB1, ADORA1, AKAP8, BAIAP2, BANK1, BGN, BUB3, CD276, CD7, CIB1, CYP3A4, DOK5, ERLIN2, FURIN, GLRX3, GPAM, GPER1, IGFBP5, IL6ST, LCMT1, LGR4, MAP10, MAPKAP1, NAA50, NAPA, NIBAN2, NSFL1C, NTRK2, POLR3A, PPFIBP1, PPP2R1A, RBM47, RPS17, RUVBL1, SHC1, SNU13, SRPK1, STX3, TACO1, TAL1, TNFSF15, TRIP12, USP36, WBP2, WFS1
Column: NIHMS2045162-supplement-Supplementary_Table_2.xls-GO_MSC-KSvsMSC-KSHVKS_Long-Unnamed_103

Genes (45): AGTR1, APP, BAIAP2, BCL10, CD276, CFB, CUL4A, DHRS9, DPY19L3, ECRG4, FIGNL1, GBA1, GINS3, GPER1, HNRNPA2B1, HOMER3, IL12A, IL4I1, ITGB1, KAT2B, KIAA0319, LGR4, MAD2L2, NEK6, PARP1, PDE12, PLA2G2A, PLK1, PRKCA, PRPF19, RBFA, RND2, RPL41, RUNX2, RUVBL1, SAC3D1, SGSH, SPRY2, STAG1, STX3, TGFA, TNFSF13B, TRAF3IP2, TRMT5, TSPO
Column: NIHMS2045162-supplement-Supplementary_Table_2.xls-GO_MSC-KSvsMSC-KSHVKS_Long-Unnamed_104

Genes (44): ADGRB1, ADORA1, APOBEC3G, ARID1A, ASCL2, ATR, CASP1, CCT5, CHORDC1, CHST12, CIMAP3, DHX37, EGR2, ENG, EPS8, ETF1, FBXL17, GEMIN4, HOMER3, IL27RA, IL4I1, INCENP, INSIG1, IRAK3, LGALS1, LGR4, LRP1, MAPK8IP1, MEIOC, NUMB, PIN1, RAB11A, RAN, RPS6KA5, SH2B2, SUFU, SUOX, TAP2, TERF2, TICRR, TNFRSF14, TTL, VAV1, VCP
Column: NIHMS2045162-supplement-Supplementary_Table_2.xls-GO_MSC-KSvsMSC-KSHVKS_Long-Unnamed_105

Genes (44): ADORA1, BCL10, CD300A, CD47, CD7, CD8A, CHRNA3, CHST8, CLNK, CSF1, DCTN2, EIF5A, EP300, GLB1, HNRNPU, HPN, HUWE1, IGF1, IRAK3, MDGA1, MRPL44, NOTCH1, NPAP1, PES1, PKIB, PLK1, PSMA4, PSMB7, PSMG2, RABIF, RBM47, RPL11, SLC4A8, SMARCA4, SMARCC1, SOX4, STIL, STXBP1, SUB1, TLX2, TRIM21, TRPV2, WNT10B, ZBTB38
Column: NIHMS2045162-supplement-Supplementary_Table_2.xls-GO_MSC-KSvsMSC-KSHVKS_Long-Unnamed_106

Genes (43): ACSL1, AJUBA, ARHGEF1, ARID1B, BCL10, CAPZB, CASP1, CD300A, CD47, CDC27, CDCA8, CHPF2, CLPB, DBI, DYNC1LI1, E2F1, GPER1, HIF1A, HOXB4, IL12A, IL4I1, KLHL22, MAD1L1, MAP1B, MTREX, NUDC, PEX7, PRKCQ, PROX1, RAB39B, RAD51, RBMS1, RHBDF1, RPS6KA5, SART1, SEMA3D, SLC4A8, ST3GAL4, TAPBPL, TH, TWF1, USP28, WDR62
Column: NIHMS2045162-supplement-Supplementary_Table_2.xls-GO_MSC-KSvsMSC-KSHVKS_Long-Unnamed_107

Genes (42): AJUBA, AKIRIN2, ANAPC7, APOBEC3F, APP, BAIAP2, BAZ1B, BCL10, BOD1, BRK1, CCT6A, CD47, CLNK, DRG1, FBXW5, GABARAP, GPER1, H6PD, HIF1A, HNRNPD, IL31RA, IRAK3, IRX3, KIRREL1, LGR4, MAN2A1, METTL16, MKKS, PLA2G2A, PRKCQ, PRKCSH, SERPINA12, SLC25A10, SLITRK4, SNCAIP, SUMO2, TBL3, TEX14, TREX1, TSPAN6, TUBGCP2, VAV2
Column: NIHMS2045162-supplement-Supplementary_Table_2.xls-GO_MSC-KSvsMSC-KSHVKS_Long-Unnamed_108

Genes (39): ADGRB1, AJUBA, AKIRIN2, ANOS1, ATM, BCL10, C1RL, CD300A, CD47, CD8A, CDC27, CFL1, CIAO1, DPAGT1, HNRNPC, HOXA5, IL15, IL27RA, IL4R, INO80, KPNB1, MACROH2A1, MAP4K2, MRPS11, NTN1, OXCT1, PARD3, PRKDC, PSMB2, RBM47, SMS, SNCAIP, STK4, STXBP4, SUPT16H, TMEM108, TRIB2, WFS1, ZMPSTE24
Column: NIHMS2045162-supplement-Supplementary_Table_2.xls-GO_MSC-KSvsMSC-KSHVKS_Long-Unnamed_109

Genes (37): ARHGAP17, B3GNT2, BCL10, CD300A, CDC26, CHRNA3, CRTAP, DNAAF19, DSCC1, DUSP3, EHMT2, GPER1, HIF1A, HLA-E, IL36RN, IL4R, KNSTRN, MAP3K4, MINAR1, MPDU1, MZT1, NAT10, NOTCH1, POLE2, PRIM2, PRKCQ, PSMF1, RAB8B, RIMOC1, RPS6KA5, SEMA6B, TIMM13, TMEM108, TNKS, UCP2, XRCC1, XRN2
Column: NIHMS2045162-supplement-Supplementary_Table_2.xls-GO_MSC-KSvsMSC-KSHVKS_Long-Unnamed_110

Genes (38): ARHGAP39, ATRX, AURKA, BAIAP2, CASP3, CASP4, CBLN2, CHRNA3, CLPB, CPT1A, CSF1R, CUL3, DPF3, DPM3, FKBP1B, FLII, GHR, HLA-C, HSPA1B, IL12A, IL17REL, KIF18A, KRT27, LRWD1, NAGLU, NIBAN2, PBRM1, POLR3G, PRPF19, RMDN1, RNF212B, RPL5, SOX4, TOMM6, TRIM2, USP5, VAV1, ZNHIT3
Column: NIHMS2045162-supplement-Supplementary_Table_2.xls-GO_MSC-KSvsMSC-KSHVKS_Long-Unnamed_111

Genes (36): AKAP12, BPNT1, CBLN2, CREBBP, DUSP3, EML3, EPG5, ERP44, FBXO5, GPR173, GPX1, GSPT2, HSPBP1, IL12A, IL4R, IRAK3, KLHL22, LRRC8A, NUMB, NUP62, PCNA, PINX1, PRELID1, RAPH1, RND2, RTKN, S100A11, SOCS5, SOX4, SPI1, STT3B, TNFRSF14, TRAPPC12, TRIM28, TSR1, WDR43
Column: NIHMS2045162-supplement-Supplementary_Table_2.xls-GO_MSC-KSvsMSC-KSHVKS_Long-Unnamed_112

Genes (38): ADORA1, AGTR1, AKAP12, ANAPC15, APLP1, ATR, BAZ1B, BCCIP, BCL10, BMS1, CAMK2B, CASP3, CFHR4, CKAP2, DDX54, ECT2, EGR2, ERAP1, GBX2, GPR4, HADHA, HBEGF, HIF1A, HSP90AB1, IL4R, ITPR3, NBDY, PFDN6, PRICKLE1, RB1, SHTN1, SLF2, SMARCA5, ST8SIA2, SVBP, TECR, TNFRSF14, TSPAN6
Column: NIHMS2045162-supplement-Supplementary_Table_2.xls-GO_MSC-KSvsMSC-KSHVKS_Long-Unnamed_113

Genes (38): ADNP, ANAPC5, BUB3, CASP3, CBLN2, CD300A, CIAO1, DTNBP1, EFNA2, FEZ1, FUNDC2, GALNT2, GPAM, GPER1, HLA-E, HSPA1B, IL27RA, ISLR2, ITPR3, MAPRE1, MAPRE3, NOL10, NUCLEOLIN, PHB2, PRAP1, PWP1, RACGAP1, RAD51, RRAGC, SIRT6, SIX2, SPI1, TFRC, TNFRSF14, TNFRSF17, TRPV2, TSPAN6, UBXN2B
Column: NIHMS2045162-supplement-Supplementary_Table_2.xls-GO_MSC-KSvsMSC-KSHVKS_Long-Unnamed_114

Genes (34): ATM, BCL10, CBL, CIAO2B, CLPB, CSF1R, DTNBP1, FBXO22, GALNT12, GNL3L, GNPTG, IL12A, IL15, IRAK3, MAP10, MFHAS1, MPHOSPH10, NCAPH2, NOC4L, PAG1, PRICKLE1, PRKCQ, RACK1, RAG1, RALB, RDH14, SEMA3D, SH2B2, SLX4, SSRP1, TMEM25, TNFRSF17, UFM1, WDR62
Column: NIHMS2045162-supplement-Supplementary_Table_2.xls-GO_MSC-KSvsMSC-KSHVKS_Long-Unnamed_115

Genes (30): ABCE1, APP, BRCA1, CASP4, CHMP3, CHN1, CUL2, DPF3, FAF1, GALNT11, GBX2, HLA-E, HNRNPA1, IL27RA, LOC102724159, NCAPD3, PHB2, PLA2G1B, PNKD, PSMD12, RRP9, SEH1L, SIRT6, SPHK1, TEAD2, TMEM25, TNFRSF14, TRAF3IP2, TSPAN6, UBL4A
Column: NIHMS2045162-supplement-Supplementary_Table_2.xls-GO_MSC-KSvsMSC-KSHVKS_Long-Unnamed_116

Genes (27): ADGRB1, ANAPC1, APOBEC3G, ARHGAP20, CAMK2B, CHMP2B, DLX1, DPM2, FBXO5, FEM1C, IL15, IL27RA, ITGB1, KAT2B, KIF2A, NABP2, NOP58, NOTCH1, PAG1, PNKD, RPA2, SGSH, SMARCA4, TUBB8, U2AF2, UBXN8, WDR75
Column: NIHMS2045162-supplement-Supplementary_Table_2.xls-GO_MSC-KSvsMSC-KSHVKS_Long-Unnamed_117

Paper: PMC12068558 (part 18 of 19)
